Paper: PMC12127631 (part 11 of 12)
Gene lists read by software from the paper's tables and supplementary files (Rummagene). Names were converted to human gene symbols, whatever the organism studied; row order is not kept.

Column: mmc3.xlsx-15-gene
Genes (1479): CLK1, THYN1, NFX1, P2RY10, RAPGEF2, DTX3L, IFT80, NIPBL, POLR2I, ASB8, EPS15, ELP4, AP3M2, ATP1A1, PPP3CA, ZNF721, PBXIP1, C9orf78, EIF1AY, CHD2, FOXK1, DTD1, LGALS8, GPR183, HMGN4, CHLSN, RPS14, INVS, SECISBP2, NOL7, THAP5, RPL38, MCPH1, TUBA1A, B2M, TAGAP, PIP4K2A, BRWD1, YWHAB, TRMT11, DDX5, HERC6, TGFBR3, LCLAT1, NSMCE3, ZRANB3, TRIM23, KMT2A, RSF1, USP3, IK, CLK4, ITK, AP4S1, ISCA1, XAF1, NDUFAF2, STRBP, ZBTB4, HIPK1, FBXO32, RPS29, ST8SIA1, MAN1A2, RPL6, RPAP2, HGSNAT, RPL28, EVI2A, MAGED1, WWP1, COX7C, DNAJB1, RICTOR, IGBP1, NRDC, CD96, DRC8, PPP1R14B, MAP4K5, ANK3, MON2, KLRD1, ZNF506, RPS4X, FYRD1, DOP1A, RPS19, ADGRE5, SIDT1, ANKH, DDX18, SRRM2, OSBPL8, PMEPA1, KIAA1671, SYNE2, ASXL2, ARRDC2, GPR174, DDX3Y, CD2, CFAP36, HECA, JADE2, KDSR, PREX1, KLHL7, PLEKHA3, WDR70, MX1, PIGB, DCAF5, LRIG1, RPL32, DNASE1, ARHGAP9, ZNF33A, ZC3H12D, CD37, ATP9B, CTR9, ARFGAP2, RPF1, PHF11, MYH11, ZNF91, DUSP11, ZNF875, RPL9, SECISBP2L, CEBPZ, PDCD4, FXYD5, RABAC1, SUPT20H, KCTD13, DEMA1, B3GLCT, DPH5, RPL19, TRANK1, NIN, SMAD4, ATRX, ORC4, EPSTI1, ANXA2R, STK4, RORA, METTL5, OASL, PEBP1, SNED1, FAM107B, RPL34, ZNF160, IPCEF1, AFAP1, HLA-E, XPA, EAPP, GSPT1, CCDC174, MBP, YAF2, NUB1, STAT5B, TMX4, PDE5A, HIPK3, BIRC2, RNF169, ZNHIT3, S100PBP, CHST12, F2R, UBC, SON, BORCS5, SPCS1, MTFR1, UBR2, RPL5, FAM228B, RALA, BCAS2, GCC2, STAG2, GIGYF1, PRMT2, PRKAA1, ZNF529, NFATC2, MBD5, TENM1, GLOD4, RGS1, NDUFAF6, SLC38A1, CIB1, RAB21, RPS3A, SOS2, FCMR, FAM117A, SNX25, SELENOF, PARP4, PIGL, SNRPN, C18orf32, CRLF3, EEIG1, RPS11, ATXN7L3B, VPS36, SARAF, CCDC91, DTNB, MAP2K5, HERC4, BTN3A1, RPL35A, BLOC1S4, ZFP90, ITPKB, CHURC1, PIAS1, GANC, COX4I1, HP1BP3, ABCA5, XRN1, KLHL6, TRIM8, REST, ZNF274, GIMAP2, BCL11B, EIF3E, COPS8, FAU, MAX, CYP2R1, UVRAG, OSBPL9, ITSN2, LEF1, CEP120, CRTC2, C11orf65, SLFN5, SCAPER, KRCC1, KDM2B, ARGLU1, ZNF639, CLASP1, OARD1, ANKAR, PAPOLG, LYST, PCMTD1, SOD1, RPS28, ARL2BP, ITGB1, TRMO, CD2AP, CDC37L1, THEM4, TMEM50B, CDC42SE2, RPL36AL, ANXA7, BAZ2A, KIFAP3, RPL36, SMARCC2, CREM, ERBIN, PPP2R5C, VMA22, TMOD3, GIMAP1, CSNK1G3, TSPAN14, CYTH3, AMBRA1, SUPT5H, HERPUD2, XKR6, ITM2A, EPC1, INPP5D, MXD4, KLF6, DIS3L2, SLC25A26, ZBTB11, PRPF38B, TSC22D3, ATXN3, PCNX1, GOLGB1, SYTL2, MVB12B, ALG13, AIDA, RPL37A, ORMDL1, CDC26, TRIM44, TNKS2, KLHL20, SEPTIN7, RMC1, RASAL3, TGIF1, ARHGAP12, GGA2, IRAG2, GLCCI1, MYCBP2, NCBP1, APMAP, TOP2B, UST, PARP9, BLCAP, CHIC1, NELL2, MPHOSPH10, RPS7, CFAP44, BRD3, USP9Y, NCOA1, GIMAP4, MED15, UBAC2, BAG1, XPR1, RPL23A, DNAJB6, IRF3, ZNF766, FGD3, LSM14A, ZFP36L2, RPL18, MGAT5, SFSWAP, CD247, TOP6BL, UBXN1, AFF1, TRAPPC9, RPL23, DCUN1D4, TBC1D19, ZMYND11, SYNE1, SRSF5, ADAR, SBDS, RPL22, MAGED2, DNAJC1, USP46, ZNF394, MTR, ATP10A, MTERF4, TMEM117, PDE4D, GBP3, TTC14, AMMECR1, ATXN2, SPICE1, ATP5PD, STXBP4, BRD10, APBA2, AGO3, FBXO3, BTN3A3, EIF4B, GPR137B, CALCOCO1, FMNL3, IFI44, UQCRB, SGK3, CD3E, SLA, ANKUB1, ANGPT2, NSRP1, FAM120B, PAM, NUP88, DHRS7, PHF12, CCDC186, HLA-F, FYN, CASP8, ZNF43, OPRM1, RPL7L1, STK17A, RNF19A, PDCD6IP, CCND3, NCK2, MYO1D, POLR1C, CDC42EP3, MAP3K2, SMIM14, LRRC8D, SLAIN2, LIX1L, ATP6V1G1, CXCR4, SELENOK, RPL17, SLC3A2, CRBN, ZER1, CAMKMT, SCML4, PPP1R13B, FMR1, UBE2Q2, BRD1, DHX36, ABLIM1, TBC1D2B, TMEM50A, RPS27A, CLCN3, TNIK, GRK5, CGGBP1, SPPL3, SMCHD1, OXNAD1, ATXN7, TPR, DNAJB14, VEGFB, PZP, C1orf21, ATP8A1, SFI1, MBNL2, SCAMP1, SCAF11, SLU7, RUFY3, SELENOM, ZRANB2, ISG15, SHISAL2A, ZFY, FKBP5, KLRG1, WDR73, ZNF254, KPNA1, PTER, ATR, GABARAPL2, BPTF, URI1, ANAPC16, EHBP1, RBM33, RIC8B, CRIP1, PCM1, APOBEC3G, LMO7, RPL10, IL21R, AUTS2, SERINC1, SP100, CHCHD6, HABP4, VPS13C, PHACTR2, RSRP1, LRIG2, PPIL4, A2M, ST6GAL1, NLRP1, CBLB, NEK1, TMEM140, N4BP1, RAB3IP, SMARCA2, ZC3H8, TRMT112, CEP350, SERPINB9, ARAP2, CFDP1, ZNF431, UBXN2A, ZHX2, C12orf57, TAF3, SAMD1, MRNIP, ANKMY1, STRADB, REXO2, CD69, CAPRIN2, PPP2R5A, CLIC5, RAB6A, PHAX, ZNF83, RIPK1, EVA1C, CD7, DDX60, WDR48, DUSP16, TSEN54, RALGDS, OOEP, CLEC2D, MAP3K3, ADARB2, LRBA, METTL23, TAF7, COMMD6, ADSS2, RPS16, KLHDC2, ESR2, LRCH3, TTC33, HNRNPA0, ALKBH7, DNAJC19, PACS1, SLC7A6OS, R3HDM4, BIRC3, CCR4, PIBF1, CBFA2T2, RNF38, TNFRSF25, GCFC2, OCIAD2, UHRF2, SZT2, BBX, VEZT, RPL14, CHIC2, CSTPP1, SMDT1, AKAP9, ZKSCAN1, MYO9A, RBFOX2, SLC25A53, PNISR, ZBTB44, BCL9L, SNW1, JMY, KLF12, FYTTD1, YPEL3, SLC44A2, PPP2R2B, MECP2, ANXA1, KDM6A, DGKA, C15orf40, SYF2, RFTN1, ARIH1, AHCYL2, SS18L2, RNPC3, ZNF264, ATOSA, SKIL, ZNF24, BOD1L1, PPP1R16B, PIAS2, RBM23, TBL1X, ZNF831, U2SURP, CD6, PRDM2, ERICH1, SLC7A6, PARP15, ICE1, DNAJC8, RPL3, YARS1, CMPK1, TMEM179B, DOCK9, RPS12, SFMBT1, AOAH, GALNT10, LRP10, ZNF507, ZNRF2, TCF7, SNX9, ERFL, HERC3, TBCD, FBXL17, NME7, RPA3, STRADA, WWOX, MAPRE2, MARF1, HEATR5B, IWS1, RIPOR2, IDS, MEAF6, TMEM123, HPS4, ZNF565, RFX1, MED4, POLR3GL, YIPF5, FNBP4, IL7R, RFX3, MXI1, SRPRA, DDI2, EPC2, MPP7, NDUFA3, ERCC5, USP25, ZNF430, NPHP3, TRIM5, ZNF638, ARHGEF3, WASHC3, THAP12, ITPR2, PPIG, CHMP4A, CA5B, CCNDBP1, LPGAT1, LINS1, PRKD3, SMG6, SHPRH, PREPL, DGUOK, NR3C2, KAT6A, GTF2A1, RPL27A, ARRDC3, RPL27, PARP11, MACO1, PPM1K, HACL1, HBP1, RPL11, ARFGEF1, RPS23, AGPAT4, COG5, VPS13D, PCNP, RPL18A, NUMA1, BMI1, PAG1, ANKIB1, CCDC59, EEF1A1, LBH, CNBP, SKP1, ATG14, PPP1R15A, IRAK4, HAGH, ATE1, ZBTB43, TSHZ2, CUTC, ATP6AP2, KDM6B, CCDC69, MAP4K4, DAZAP2, HLA-B, LDLRAD4, ANKHD1, VIRMA, CDK8, LYAR, TULP4, LIG3, ZNF302, WSB1, ATP11C, IFI6, PTK2B, CUL4A, BRD7, RPL30, BCAS3, PTPN4, MYL12B, KAT6B, RASA3, RPS4Y1, CXCR3, LMBR1, FOXJ3, C1orf52, CIRBP, CDHR3, ODF2L, TERF2IP, N4BP2L1, NT5DC1, MIGA1, SF1, DYNC1I2, RPS6KC1, PHF3, ATP8B1, LNPEP, TRAT1, HTATIP2, BAG5, PRR5L, ERGIC2, RPS18, STXBP5, NCOA7, ASB3, RPLP2, COMMD3, ARB2A, CREBZF, MOB2, CFAP97, HERC1, RAB27A, RAD9A, LUC7L, PAXX, SLC20A2, ITGA4, XPC, PPP1R12B, PTPRC, DIDO1, SMAD7, GPR132, PYURF, GPM6A, PCMTD2, MSN, DNAJB9, VAMP2, CDK17, JADE1, ZNF33B, ZDHHC17, RETREG1, NIBAN1, GABARAPL1, SIRAL2, PCED1B, PRKCE, PPA2, GIMAP7, LY75, KRAS, CEMIP2, CHD6, KIAA0586, FOXP1, PARP8, ARL17B, ANKS1A, PITPNC1, THUMPD1, TRIM52, HIVEP2, ZXDC, SURF1, PLAAT4, LIPA, NLRC5, ECI2, CYFIP2, ZNF569, PSME4, FAAH2, ATRAID, CAMK1D, TMEM35B, ATP8B2, TOMM7, GALNT7, PKIA, FAM53B, ATM, PRKACB, ORC2, PCNX2, DAPK2, KDM5D, RAP1GDS1, CHMP3, RABGAP1L, HDAC4, CAMK4, MTRFR, RC3H2, RPS15A, AAMDC, LCOR, STK39, ATXN7L1, ARID5B, KLF2, TCHP, PCF11, SERGEF, EPG5, TBCK, UPP1, ZNF428, ST7L, MAPK8IP3, CEP68, FTO, ACYP2, STIM2, DEF6, SNAPC5, LMBRD1, CCL4, CD3D, PLEKHA2, SVIL, CPNE3, CCDC92, KLF3, UBE2H, BMAL1, RPS5, RPS15, ELP2, EMC10, MLLT3, MORC3, HNRNPDL, RBM48, TRADD, SAP18, PRP4K, AKIRIN1, SPON1, CDK13, MAP3K5, SELL, SMURF2, TTC3, TOX, KIF21A, ETS1, TRIM4, TAX1BP1, CCL5, FAM177A1, IKZF5, KANSL1L, TCP11L2, AEBP2, MAF, HIVEP3, VAMP4, USP53, FBXO21, ZNF791, EML4, TBC1D15, ARID4A, PEX3, BEX2, PPDPF, RTF1, STK38, SMAP1, DYNLT3, ZNF146, FBXL20, TBC1D4, MRPS31, APPL2, JOSD1, NCBP3, IL16, VPS33A, NCK1, CYP20A1, N4BP2L2, GPATCH8, BICRAL, NDFIP1, CLSTN3, EXOC6B, YY1, MX2, BLTP1, PHF10, TRIM22, PLAAT3, INKA2, ACBD3, GTPBP10, OAS2, RPLP1, TTBK2, CDKN1B, MBTPS1, EPB41, EIF2AK2, CCDC93, CLEC2B, ATF7IP, SPEF2, TSPYL1, RPL37, DDX6, INTS6L, PDCL3, VPS50, SORL1, TRMT10B, BACH2, CASP8AP2, COA1, TMEM134, NPAT, VTI1A, INSYN2B, RPL13A, FBXW4, PRKCQ, LUZP1, EBAG9, UBE3D, PPP1R2, IMMP2L, EZH1, TNFAIP3, RHD, CWF19L2, ARHGEF1, DAAM1, PIK3IP1, RPL39L, IRF7, YIPF4, ZNF32, ERAP1, ZNF14, PPWD1, CYSLTR1, PASK, KLRK1, RABEP1, TLK2, ITM2B, ZNF276, OST4, CNST, CSPP1, DIPK1A, UBE2B, CNOT4, DDX27, RPS3, ARID4B, NAAA, ZFYVE28, ATAD2B, MTIF3, ZNF708, JAK1, LEPROTL1, USP47, RPS20, RPS6, SAMSN1, DOCK11, UBE2Q1, SLA2, CCDC66, SAMD3, BMPR1A, ZNF600, ZBTB1, SCAF8, STAT4, ZSWIM8, TAF1, SAFB2, IFT38, SYT11, UBA52, NBDY, CAPN7, SUPT3H, SEC62, EIF4A2, FAF1, PNRC1, CATSPERB, RGCC, ZBTB25, CAMLG, SP110, LPIN2, CUL3, PURA, SWT1, TESPA1, PARG, TMEM131L, NBR1, PRORP, PDK3, TAMM41, RNF168, RESF1, IFI44L, IKZF3, PAIP2, MGST3, UBL3, KDM7A, NLRC3, PDE3B, RPL36A, SPAG1, CHD3, ELF2, CFLAR, JUN, EPM2AIP1, KMT2E, SERINC5, RNF149, NOL4L, SUN1, AKAP13, PFDN5, CTDSPL2, EVI2B, ARMH4, RPL35, TSPYL2, CIRSR, MFSD6, AP5M1, DDX24, EZR, ERC1, SESN3, FAM133B, ZNF107, CEP162, CD44, SPOCK2, ZNF44, TIGIT, KLF13, RSL24D1, PPP4R1, FYCO1, RPL24, ZBTB38, CREBBP, PATJ, CRY1, PLP2, ISCU, RSBN1L, RYK, ALMS1, GNB5, TNRC6C, ZMYM6, HECTD4, MORF4L1, ACTR6, BEX4, FILIP1L, PHC3, VPS35, HNRNPH3, SPTAN1, CREBRF, PLEKHA5, DIMT1, URGCP, ZNF830, PKD2L2, RNF5, CNOT2, VOPP1, SENP6, DMTF1, RPL39, RAB2A, MRFAP1L1, MPZL3, RCAN3, NR2C2, MSL3, BICDL1, CCPG1, PABPC1, TBC1D22A, ERP29, RPS6KA3, RB1CC1, SMYD3, CENPC, CNOT6L, RPS17, TASOR, TPK1, BDP1, SARM1, SAMD9, ZFP14, GPS2, P2RY8, PEX1, CAST, CRIPT, SUDS3, APBB1IP, IRF9, ANKRD36B, RIGI, EIF3G, KPNA5, HERC5, STAT3, BTBD9, NPC1, MPC1, ARID1B, ZNF737, RARS2, TTC1, FIP1L1, UBR1, GATAD2B, NCOA2, APC, PGM2L1, LSR, TARS3, RNF125, DPY19L1, PLCL1, CHD7, CDKAL1, TSC22D1, CASD1, RAB3GAP1, RWDD1, OGA, TSNARE1, BMPR2, SMARCA5, RPL7, TMEM59, SGF29, BICD1, DNHD1, SHFL, ERO1B, TPT1, SLC30A7, BTD, COX14, SPATA13, PPTC7, IP6K1, TYW1, BLOC1S6, ERN1, AK9, ZEB1, RPS21, GPR155, FAM227B, ZNF277, RPS27, SLC35A3, JAZF1, GIMAP6, CCSER2, TTC17, BSDC1, YTHDC1, XRRA1, PTGER4, PLEKHA1, STUB1, SGMS1, PLK3, SLC16A4, SPG11, GALNT11, EEF1D, WHAMM, FOXO1, RFFL, NMRK1, YPEL5, LYSMD2, BABAM2, ING4, EMB, MTHFS, WDTC1, ARMC8, NDUFA5, TNRC6B, KRABD5, WWC3, RAB11A, PRKCH, IFNAR2, SAP30BP, CEP95, SNRK, CD46, SENP7, MBNL3, PHF1, MMS19, PRKCI, ZNF827, BCL2L11, ISG20, PDCD2, TLK1, CASK, SLC16A7, ZNF480, TGFB1, MCUB, KTN1, TTC19, SUSD3, SNX14, DYM, GIMAP5, CCDC28A, PALS1, BBS9, CCR7, ARHGAP5, ACO1, WDFY2, NR1D2, EEIG2, NEK7, NR3C1, GAB3, AKT3, TTC39C, RPL26, ZDHHC2, ZFP36, WASF2, ULK4, SEC13, ZNF862, CMTM8, EXOC2, SPSB3, HELQ, CCDC191, RASGRP2, USP11, MIA3, EIF4E3, TMED4, DUSP10, CD55, BRAF, CYREN, OPTN, RPL21, CBX7, MPHOSPH8, AGO2, RBM27, PIK3C3, NFU1, TNKS, GOLGA2, ZMYM2, UBN2, ATP2B4, ABRAXAS1, SAMTOR, HLA-A, SRSF8, SIK2, WIPF1, ZBTB20, CYLD, AAK1, FAM117B, TUT4, UBE4B, RIF1, DCAF8, MRFAP1, SLAMF6, SIK3, FBXO34, PCGF5, NACA, MBNL1, RPS13, TNRC6A, RSBN1, RASGRP1, KLHL24, PPHLN1, MXRA7, BTG1, NOP53, RBM12B, MCM9, MLLT10, ATG2B, RPS26, RPP38, RPL13, ZC3H13, UTY, RPRD2, ZNF675, TRAK2, SVIP, DYRK2, FAM76A, TMEM245, STXBP3, PEPD, ELK3, RPL31, TC2N, CEP290, RALGAPA1, SNRNP200, BTN3A2, MAP3K4, MAP3K1, TMEM43, GARRE1, NSA2, SLC39A10, CCNH, RALGAPA2, DGCR2, KANSL1, RPS25, CEACAM21, MGAT4A, SLC35H1, CDC14A, TSGA10, KLHL28, SH3GLB1, CDK11A, SLC60A2, GNAS, PYHIN1, RPL41, CBLL1, SH2D2A, CCDC7, SCMH1, TG, TRRAP, UFC1, CERK, RNF115, TCEA1, RPS10, EPHA4, ZC3H6, S1PR1, PIK3R1, BTRC, PRR12, PLAC8, MAT2B, UMAD1, CCDC97, KIAA0319L, VWA8, PRKRIP1, PATL2, C21orf91, SKI, RNF11, CSGALNACT1, NUDCD3, POLR2J3, SENP2, OSBPL2, ANKRD12, RNF216, ZMAT2, NKTR, SETD2, GLG1, RGS10, PIK3CA, C11orf58, PDXDC1, THADA, CENATAC, RPL12, ARID5A, EMSY, OFD1, REV1

Column: mmc3.xlsx-16-gene
Genes (595): ATP5MJ, PGAP6, UBE2V1, FIS1, GABARAPL1, CCL5, ATP6V1G1, H2AC6, YWHAH, EIF4E, G6PD, TRAM1, GFUS, INTS11, YIPF3, RPLP2, FAM32A, C1orf162, H2AJ, HLTF, MAF1, DUSP22, HBG2, TANGO2, SCOC, ACOT9, AKR7A2, MTRF1L, LIMS1, PPM1A, TMSB4X, SYF2, YWHAE, PLA2G12A, SEPTIN2, CLEC1B, CCND3, PCMTD1, SPOPL, REXO2, MTURN, TREML1, NDRG1, BRK1, CTSW, HTATIP2, CTSD, FERMT3, MTMR10, METTL9, RDH11, RGS18, LRRC41, BSDC1, RPS24, DCUN1D1, HBB, IDS, KIF16B, CERS2, CD9, RETREG2, TBPL1, CTDSP2, HDGF, VDAC3, VKORC1, PPP2CB, CDK5RAP2, IMPDH1, DAAM1, CDC34, ECE1, RAP2C, CTNNBIP1, ELOVL7, ITPRID2, ACTR10, ARMCX3, SSR4, TMEM70, TLK1, VAMP8, NDUFA5, TESC, SOD2, NFIL3, CHP1, ITM2B, ARHGAP21, TMEM219, CHMP3, NPTN, G3BP2, MAGED2, DLGAP4, RPS26, BCAP31, ARL2, UIMC1, ARF4, NCOA4, LGALS9, ARHGAP18, CEP44, SERINC3, CAPZB, TNIP1, SH3BGRL3, EIF2AK1, TBXAS1, NCK2, JKAMP, TTC33, PLEKHO1, DPM2, MPP1, UBXN1, WDR45B, N4BP2L1, CCNG1, BNIP2, WASHC3, RIOK3, TUBB1, GPR108, IDH3G, SEPTIN11, WASF2, RNF11, KCTD20, PDZK1IP1, DPY19L1, MPC1, CD86, HAGH, SPART, PABIR2, MAPKAPK2, MOB2, GDI1, SLA2, BID, NTAN1, CRBN, VTI1B, CNST, IFITM2, LAT, MOB1B, FBXL3, ZC3H3, TSC22D1, RABAC1, H3-3A, PRKAR1A, CRYBG3, SHARPIN, CCNDBP1, ITM2A, F13A1, CYREN, RCOR3, GNAS, GTF3C6, UBL5, POLR1D, RSU1, TCEAL8, TMEM91, CAPNS1, SCP2, ATP5MG, ISCU, RAB8A, MYL12B, TOLLIP, SECISBP2, SNAP29, RPL21, APP, SF3A1, PDK1, AP2M1, BSG, CGGBP1, BLOC1S1, BCAP29, ARF1, AKIRIN1, ACP1, EHBP1L1, BMI1, C12orf57, SMIM29, PNP, ORAI1, TLE3, FTH1, ATF4, WRNIP1, RPL14, RPL30, SCO2, RNF139, TUBA1C, GPAT4, STK40, CALM2, BROX, INF2, OAZ1, GTPBP2, SKP1, WIPI1, CMAS, LAMP2, MOB1A, SMIM10L1, BLOC1S6, TPM1, ATP6V1E1, UQCRH, TMA7, C18orf32, LMNA, CTSA, KMT2D, SUGP1, BORCS7, CMTM6, CDC42, GP9, PLP2, RUFY1, CYB5R3, DMAC2L, SNRPN, COX6B1, NDUFS4, EIF4G2, BEX3, SF3A2, FAM228B, SEC14L1, MMP24OS, LYPLAL1, FOSL2, PCBP2, MTHFS, LYSMD3, DAP, RGCC, SSU72, TMEM50A, CCPG1, MTPN, MEA1, PRKAR2B, MPC2, HBP1, ELOF1, PARK7, PRKAR1B, TPM4, RPS11, CMC2, PPDPF, ARLN, PF4V1, SIAH2, STXBP2, SLC35E1, HSBP1, ASCC2, SERPINB1, FKBP1A, PCBP1, CEP20, RPL29, FTL, SLC9D1, CPEB4, RPA1, IFRD1, UXS1, FYB1, UQCRB, ITGB3, WIPF1, RIT1, GUCD1, RHOG, PDCD10, NPC2, SEMA4D, COXFA4, SAMM50, CHMP6, RPLP1, RGS10, AP2S1, JAZF1, TENT5C, ACRBP, ACTB, CEP104, NDUFA6, CCS, CSDE1, SNCA, NACA, MLH3, TMEM107, RNF5, DNAJB6, OPTN, WDR83OS, PGD, GSAP, AKAP19, NENF, TMBIM1, CAP1, GDE1, PNRC1, NAPG, KIFAP3, PET100, OST4, MLXIP, RPS13, WDR1, CLCN3, GPAA1, RAD23A, IGBP1, EGLN2, FLNA, CRKL, ZFAND5, GRN, ZNF438, RBBP6, YPEL3, PTGES2, PYCR2, ABHD16A, TCEA1, RPL15, MCRIP2, FXYD5, HBA1, IFNGR1, MAP3K7CL, ARF3, YWHAZ, UBE2E3, COX4I1, CMPK1, GSTO1, PTP4A2, COA8, MMD, PPBP, ARID5A, HIGD1A, HCFC1R1, STX7, ARL8B, MTHFD2L, HAT1, PCNP, VCL, TMEM14C, GLA, STARD3NL, RHBDD1, SLC25A19, SLC44A2, SESTD1, C12orf75, RCHY1, PECAM1, SQSTM1, RHOF, RNF24, MCUR1, CAVIN2, RAP1B, FCER1G, PRDX5, PAIP2, RPL31, SLC50A1, YIF1B, IPO11, PIK3CB, DERA, PPP3R1, RAB10, MAP2K3, ZMAT2, ASB8, UBE2A, ITGA2B, B2M, C9orf78, SERPINB6, AP2A1, ITGB1, EEF1D, FADS2, TOMM7, TAGLN2, CLK3, EHD1, SERF2, PCID2, SH3BGRL, TMEM183A, ABCC4, TBC1D20, PRDX6, EIF1AY, MYL6, PKM, SPSB3, MPST, SEPTIN7, CLU, LSM1, CHMP4B, NRGN, ZDHHC5, RPS3A, MFSD1, MON1B, BAG1, VPS28, DCTN2, RNF10, TALDO1, PGRMC1, CRYL1, NUTF2, SH3BP2, HBA2, ST13, CNPY3, HSPB1, DPYSL2, SELENOT, GPX4, YIPF6, POLD4, TIMP1, HOOK2, DYNLL2, HEXIM1, CALM3, PTPN18, CAPZA2, RAB11B, VAMP4, MGAT4B, H1-2, PDLIM5, AIDA, GNG11, AMFR, RAB1B, DOK2, FBXO7, RALB, RHOA, DCK, BIRC2, TRAPPC5, SYMPK, DNAJC15, HCST, ZFAND1, RCL1, FKBP8, VAPA, ZNF830, RPS6, AMD1, SKAP2, NAPA, COPS4, PLEKHF2, TRAPPC6B, ZMPSTE24, LEPROT, PPP1R15A, TRAK2, SH3BGRL2, MORF4L1, DYNLRB1, PTCRA, YWHAQ, RPS15A, RTN3, SPARC, PF4, PTMS, BICD2, RPS20, ST3GAL3, IFI27L2, WDR55, UBE2F, NUDT4, PCMT1, ARMC8, MRFAP1, CARD16, CAMTA1, RPL27A, FUNDC2, STXBP3, ZFY, PKIA, PDLIM1, SDE2, AGPAT3, RPL41, SUPT4H1, TACC3, MYL12A, OTUD5, R3HDM4, NDFIP1, PIM1, DAD1, VSIR, FOSB, KLHDC2, HNRNPH2, RYBP, MGAT1, RPS12, GP1BB, GLRX5, SUSD1, AKIRIN2, ZNF524, HMG20B, UBE2H, CARD19, MKRN1, ERICH1, NAP1L1, NAB1, MAPRE1, ATMIN, HMGA1, RPL35A, CTR9, MAML3, DYNLT3, RRAGC, SMDT1, APLP2, IL6ST, CISD2, TPP1, HSD17B4, ATP6V1B2, GCLM, CIRBP, RAP2B, DUSP1, EIF1, PTTG1IP, PHKB, YBX3, COPZ1, RELT, TAF10, DSTN, XPNPEP1, ZCCHC17, VPS26B, VAMP7, CD47, FRMD4B, TMEM40, HBG1, TRIM69, ATP5F1E, TPM3, ATP6V0E1

Column: mmc3.xlsx-17-gene
Genes (1341): CLIP4, IGF2R, IMPA2, ATP1B3, PPFIA1, ATOX1, SDK1, ELF1, CDH23, ATP10D, TNFAIP2, CEP170, SGK3, SHTN1, BMPR2, ARL8B, AFTPH, PLA2G4A, TMEM127, NUS1, SLC22A15, RNASE1, MMP19, ACSL4, GRAMD4, CSF2RA, ATP6V1F, PBRM1, PRKAR2A, FNDC3A, SOS2, SPPL2A, SLC12A6, FABP4, USP8, HDAC9, AP2S1, WSB1, EAF1, LUZP2, PHKB, UBE2E2, STAT6, CNTLN, MGLL, LILRB4, UBE2R2, ARRDC3, ZNF516, UGGT2, ARRB2, FBXO34, SYK, PHF21A, TMEM164, DOCK7, C1orf122, SDK2, KCNE1, PABPN1, PICALM, TENM3, KMT2E, ANGPT1, HK1, SLC39A11, FCHO2, DTNA, MKNK1, LGMN, CADM1, GPC5, LAPTM4A, AGPAT4, RGCC, DOP1B, PSMA6, PDXDC1, PPM1L, MYO5A, INSR, S100A12, SEPTIN10, ABHD12, TRIP12, ARHGAP18, PIK3AP1, TBXAS1, ACER3, CNBD1, RAC1, BRI3, ZSWIM6, C3AR1, ITGB8, GOLIM4, IFNGR2, C17orf67, IL1RAPL1, FLVCR2, SULF2, SPHK1, BMP2K, CCR5, LYN, CITED2, TMEM163, H3-3B, HLA-B, KMO, FAM20C, OLFML2B, ARIH1, GLT1D1, NCF2, EEPD1, TRAPPC5, IDS, MAPKAP1, LARGE1, BAZ2B, TET2, EPHA6, PTPRE, NR4A1, WDFY2, VPS8, TSC22D2, RUNX1, FBXW11, DHRS9, RHOQ, REPS2, CHMP4B, SLC16A6, MEGF9, PLEKHB2, VAV3, MOB1A, USP32, SLC11A1, GSAP, IL13RA1, TIMP1, EXOC4, PTPRD, TYMP, CLN8, CNOT4, CCPG1, ZNF331, EEIG2, PTGS1, SLC49A4, MITF, ATP9B, KDM2A, SIK2, LPAR1, IPMK, ARF4, TET3, CD109, IFI6, IQGAP1, SIPA1L2, KCNIP4, EP300, PDZD2, TMEM106A, IL1RAPL2, NLN, POLR2L, EIF4E, DSE, MOB3B, S100A10, PTPN12, PXDNL, FAM50A, PTPRM, LRRK1, PFDN5, ARHGAP31, IER5L, CD84, NRXN3, ACOX1, SLC41A2, ARRB1, EIF4G3, PITPNC1, LMNA, RAB8B, BACH1, KCNK13, ATP6V1C1, MS4A7, C9orf72, SIGLEC9, PIK3CA, TBC1D5, RAB32, RAB21, HEBP1, RAPH1, CYRIB, MARCKS, FGD6, FCAR, PHIP, EYS, SSH1, ATF6, VPS26A, LYST, TBC1D9, TAOK3, CD63, TPM4, GABARAP, SGK1, SPAG16, HSBP1, CHST15, CD300LB, CYBB, TMBIM6, WDFY4, RGS7, CDH18, SLC36A1, IGF1R, ELF2, PLD1, FCGR3A, JUN, RP2, EREG, NOP10, CPNE4, IL1RN, NIBAN2, PPP1CB, CTSA, SLC30A1, ATP6V0A1, MAP3K20, NCEH1, SERINC1, REV3L, LPP, ARHGAP24, LTBR, ATF3, RABGEF1, RFX3, PRKG1, CTNNA1, TENM2, CYP27A1, TNFRSF10D, CABLES1, MAP3K2, CDH12, ZYX, RYR2, APP, PTP4A2, CAMK1D, STMP1, NLRC4, RALA, ATP6V1G1, CD9, TLR1, DOCK4, MGAT1, DAB2, TUBB6, SUMF1, SPI1, EMC10, LRP12, PDE8A, PI4K2A, POLD4, GAB2, ZNF106, CLCN5, SAT1, TFPI, CNTN4, TMCC1, FAR1, AKIRIN2, PID1, SELENOT, ARPC1B, ATP6V0C, SASH1, RFX2, PTTG1IP, ABL1, PIK3R5, ARF3, SNX24, AGO2, TUT7, DSCAM, MILR1, SETD7, PDLIM5, TCP11L2, USP4, SNX29, SRC, KCTD12, CYB5R4, CNTNAP2, SLC7A8, DHX34, GPNMB, PCBP1, ALK, DRAM2, NOTCH2, EFR3A, IL1R1, PSD3, PTAFR, SDC2, FTH1, RAB13, SSBP2, GPX4, ALDH1A2, LAMTOR1, AGBL4, TRPM3, TNS1, SETD3, UBR5, HTATIP2, ZNF385D, FAM13B, JOSD2, LRMDA, CPM, LHFPL2, CHD9, MMP24OS, C1orf162, CTNND2, DUSP6, ACVR1, RAB7A, YPEL5, SPIRE1, FAM120A, SRGAP1, SLC44A1, RGL1, FNDC3B, ANXA1, GSR, SMS, ITSN1, GGA2, YWHAZ, CD86, SHOC2, UBR3, RAPGEF2, A1BG, CTSS, GNA12, MTHFD2L, MAPK1IP1L, HLA-E, MPP1, VPS13B, LGALS3, FIG4, KLF9, HIPK1, ATRN, RGS12, SGMS1, SYN3, PLOD1, TCF7L2, SMOX, EPB41L3, ANPEP, GRB2, EGR1, LAPTM5, OSBPL1A, PLSCR1, PLXDC2, IFNAR1, COL23A1, CCSER1, DIP2B, UNC13B, PRDX1, ANKFN1, SHB, RAPGEF1, PEAK1, PTPRT, SLC31A2, ARSB, STK3, VMO1, GNAI1, RPS6KC1, TMEM132D, SERF2, RAB7B, GMEB1, MAP3K8, DRAM1, CHMP1B, CORO1C, ITGAX, CSTB, BRAF, CLTC, ITPRIPL2, CYSTM1, STAM2, ARMH3, AKAP13, FRMD4B, CTBP2, SUSD1, S100A6, SNX2, SQSTM1, ZNF438, PLIN3, CREB5, MFSD1, CCR1, ARL15, CDK14, GNB4, GADD45GIP1, MT-ND2, DPP10, PHLDA1, TMEM170B, CARD16, SPG21, MSR1, VPS13C, NUMB, IRS2, OPCML, ABCC3, PJA2, ZFP36L1, SFXN3, PLXND1, GREB1L, LASP1, FOXO3, CTSB, WWP2, NETO2, SLC35F6, EEA1, LHFPL3, POR, SNX30, DOCK1, CHD2, TIPARP, ABHD6, NHSL1, PKM, TDP2, ABL2, PLBD2, HOMER3, MEF2C, ME1, TTYH3, FRMD4A, SERPINB2, DNAH9, ANKUB1, CSDE1, OPN3, ATAD2B, EMCN, RIT1, GNAS, EIF5, CD93, HS3ST1, LILRB3, NCKAP1L, ADAM17, TOM1, PBX3, RCAN1, DAZAP2, CYP1B1, NECTIN2, DMXL2, ZFY, CTSZ, RCOR1, RASGRP3, TM4SF19, TESK2, NAV3, KLF4, MACROH2A1, ZFYVE16, ADAM10, TLE4, SPRED1, IRAK2, NIPBL, USP12, CBL, CDC42, AGO4, H3-3A, UBE2H, ADGRL3, ATP5F1E, ZFP36, C1orf56, SH3BGRL, MAST2, GK, PRKN, ANXA4, RGS2, ARSG, NRXN1, ARFGAP3, CSNK1A1, TALDO1, TRPS1, CACUL1, ARHGEF2, RHOA, RNASEK, ARHGAP32, TRIM25, GALNT6, ENY2, THBS1, GNB2, LIMS1, KTN1, PLEKHO2, MPEG1, BNIP2, ZNF385A, MTCL2, ALDH3B1, QKI, UBAP1, TEC, ENG, ETV6, HMOX1, ASPH, LAMP2, B4GALT1, EPS8, PCDH9, RIPK2, TPD52L2, ETS2, RTN4, CPQ, CEP112, GLUL, NAA50, NARS1, LDLRAD3, PTBP3, POLE4, RBMS3, NELL1, PCDH15, ABCA1, AP1S2, PIK3CB, MAPK6, TENT5A, OGFRL1, EMP1, PAPSS2, HPCAL1, TULP4, LCP1, CELSR1, HIPK3, UNC93B1, GALNT7, TRIM44, ROBO1, CXCL3, ASIC2, CYFIP1, IGF2BP2, SPAG9, SVIL, GRN, PPP1R15A, ZFAND6, IFI30, GCA, LRP1, RASGEF1B, SLC25A13, ACSL1, ARMC9, KIAA0930, C6orf62, BID, AGBL1, IRF2BP2, ATP6V0D1, SKIL, MAFF, UBE2W, RPS6KA2, CSGALNACT2, DAB1, MTMR3, GMFB, AZI2, CTSL, TMEM117, S100A8, HBEGF, PECAM1, ADGRL2, MAP3K7CL, ELK3, LEPROT, SEMA6B, PTK2B, LILRA6, GRIK1, CCL3, HADHB, EPHB2, NRG3, TBC1D12, CPEB4, TUBA1C, THSD7B, MGST1, SKAP2, CYRIA, NFE2L2, RPGR, FLRT2, ST14, STX6, APLP2, SCARB2, DENND5A, RASAL2, RAB3GAP1, DAP, ANKS1B, DUSP3, ATP13A3, GLIS3, HSDL2, CACNA2D3, ZFPM2, FHAD1, FUCA2, TDRD7, GNA13, CAPZA1, TYROBP, PDGFC, RAP1GAP2, LSAMP, FMNL2, RAB10, HOOK3, ELL2, MICOS10, SNX13, KIAA1217, DGKB, KLF3, CHP1, PLD3, STARD13, MED13L, CPNE8, NT5C2, SERPINB8, TCF12, NTM, DYNLL1, KIF1B, ROBO2, JARID2, TPP1, USH2A, LYZ, CTIF, CD68, CEBPD, SIK3, TIMP2, IL6R, TNFRSF1B, SPRED2, STAB1, SGCZ, VPS37C, UPP1, TMED5, CFAP299, BCAT1, DENND1B, FN1, SLCO3A1, TMEM38B, CD163, SIPA1L3, GCNT2, USP3, BTG1, GPCPD1, LONRF3, MAPKAPK2, CERT1, TCF4, ARHGAP21, TREM1, GSTO1, SLC5A3, TMEM167B, ADGRE2, DLGAP1, HNRNPH2, LACTB, ANKRD28, SEC62, CRADD, FAM13A, STX7, VAPA, MAML3, OLR1, ST6GALNAC4, PPARG, ACTR2, QSOX1, PARD3B, EMP3, ATP6V0B, ADAM9, SHANK2, RAB34, HAVCR2, SFXN5, NAALADL2, USP6NL, MARK3, GALNT17, AGAP3, SLC6A6, CASP1, ACAP2, SBF2, KLF10, HIP1, TRPM7, ITGAE, ITCH, PCSK5, ACP5, CYB5R3, CDK19, TPST1, TXNIP, AP2A2, ATP2B1, CD44, VTI1A, TMOD3, ZFAND3, STXBP2, LPCAT2, AHR, CDCP1, BASP1, NKAIN3, WDR83OS, SIRPA, FOSB, PDCD6IP, ARHGEF10L, MRPS6, TTC28, MYO1E, DAPK1, CNIH1, GNS, HCK, ATXN1, DDX60L, SLC7A11, IL1B, TAOK1, IQCJ-SCHIP1, FABP5, CNTNAP5, SNX27, CAPNS1, DERA, TRIB1, SNX9, PLEKHM2, GLIPR1, CCL7, TPRG1, PSAP, TSC22D3, NCS1, IRAK3, LAIR1, PAK2, STPG2, GNAQ, NBPF14, LILRB1, MXD1, RNH1, CSF1R, DNAJC5, PLCG2, S100A9, PLEK, SLC23A2, DPP6, RAI14, THBD, CACNA1A, PDE4DIP, PTPRS, FIS1, ZMIZ1, TNFRSF21, ASAH1, TSHZ3, BLTP3A, NICOL1, SNX3, ARHGEF11, NRP1, ATP6V1A, NEDD4L, FAM168A, GAB1, DUSP1, CTNNB1, CLEC7A, TENT4B, MTUS1, ANXA5, DLGAP4, PEA15, SLC8A1, TMEM51, SYAP1, LST1, NCOR2, TENM4, SEMA3C, HECTD1, GRID2, TLR2, CDKN1A, HECA, ABCC5, MAPK1, BLVRB, SLC7A7, ACTN1, ADAMTSL1, CD164, PIK3C2A, RIN2, PAPSS1, CLMN, TMED7, CTNND1, ITGB1, NAMPT, KLF7, LY96, SLC38A2, NCOA4, RAB20, CADM2, VMP1, NEK6, SGPL1, BTBD9, PRKAG2, TMEM131, PCCA, GRM7, CD300E, CAMTA1, JDP2, GNG5, MANBA, PACRG, NRIP1, TGOLN2, MTF1, NFIC, BEST1, LAMP1, ANO6, MAGI2, CST3, CDH13, STEAP1B, USP9X, ARHGAP22, NPC2, SOX5, SH3BP2, MTSS1, CHSY1, NPTN, LRRC4C, LRP1B, HPSE, HK2, EVI5, FMN2, VCAN, YWHAG, DENND1A, HEXB, RAB5C, WDR11, STX4, DNAJC3, CPEB3, FKBP15, RAB1A, ASAP1, ZNF407, PHACTR1, MICU1, ARPC4, MCOLN1, CDC42BPA, ACSL3, CCL2, WWC2, ZEB2, FCER1G, ZFHX3, FOS, MERTK, OPHN1, CNTN5, RNF13, CD151, FCGRT, CTNNA3, GPC6, AGAP1, JMJD1C, PAPOLA, GNG7, TRIO, ATOSB, ARHGAP26, HIF1A, TNFRSF1A, RREB1, FOSL2, TGIF1, ERC1, TACC1, DNMBP, IGSF6, ATP6V1B2, CREG1, LCORL, FTL, TTC7B, DLC1, S100A4, SCYL2, KPNA4, PTPN9, THEMIS2, NINJ1, LTBP1, AQP9, LSP1, SMURF1, MACF1, ACADVL, CXXC5, PELI2, LGALS9, FMN1, DCC, ERC2, OSTM1, DNM3, EVI2A, RBFOX1, ATP1A1, GFOD1, MAFB, M6PR, LRRK2, METRNL, APOBR, SLC4A2, GALNT1, GSN, SLC31A1, ABHD2, SPART, PLIN2, METTL9, RUSC2, MDGA2, ACTR3, ADI1, AFF4, COLGALT1, KAZN, CDV3, LRRC25, TAFA2, RHOT1, SAMD8, KLF6, NBEA, CHML, ZZEF1, LATS2, SLC16A10, LILRB2, ITGAV, GPAT3, ATXN2, SLC38A6, CCDC88A, SLC43A3, C5AR2, BZW1, UBASH3B, CAPZA2, TFEC, EIF4G2, CXCL2, NRG1, RAD23A, EVI2B, CLIC4, KIF13A, COG5, NR3C1, IFNGR1, SGMS2, MCL1, SAMHD1, ATP6AP1, MKLN1, MYO9B, RPS27L, RTN3, ASTN2, SLC16A3, WDFY3, RYBP, CTNNA2, CAB39, SLC36A4, LACC1, GPM6A, CRYBG3, RIN3, CPD, FNIP2, TBC1D9B, PTK2, FGD4, JAKMIP2, MEIKIN, SRGN, NPAS3, UTY, AP3B1, RPN1, TGFBI, MARCKSL1, NFIA, CD36, NF1, GABARAPL1, GRK3, SDCBP, SLC25A24, ANXA2, GAS7, ERGIC1, FBXL20, DMXL1, NR4A3, UBL3, SGCD, AUTS2, SPECC1, RNASE6, ABR, CSMD1, CSMD3, MRTFA, WDR26, ERBB4, MRAS, CKAP4, GRM8, IL1R2, VRK2, TASL, TMCC3, CDC50A, JAZF1, DLG2, S100A11, DNAAF9, TMEM165, MCTP1, PACSIN2, IER3, TLR4, CUX1, ALCAM, GLIPR2, CTSD, FBXO38, SDCCAG8, IL3RA, LMO2, NR6A1, ARHGAP6, CLEC5A, MSRA, RNF24, SLC43A2, PARD3, TBC1D1, GASK1B, ITGB5, DDX5, RASSF3, WASHC4, ZFAND5, CSF3R, PDK4, FNIP1, BLTP3B, BCAS3, ARHGAP10, RNF130, SH3RF1, CMIP, MGST3, CDC42BPB, YWHAE, CTTNBP2NL, ARFIP1, KATNIP, ARPC5, TBC1D8, DICER1, ROCK2, ADAMTS6, STK38L, DST, PILRA, ADAP2, MYADM, OSBPL11, CD83, ABHD5, FPR3, SNX6, SEC24D, SUGCT, ATP6AP2, PIAS1, INSIG1, AIF1, CLIP2, CXCL8, HNMT, B3GNT5, TRAK1, PLAUR, PPP2CB, RAB2A, PLA2G7, CCNYL1, SLC15A3, STX12, PPM1E, KMT2C, TMED10, RBM47, TNS3, TNRC18, LARP4B, XYLT1, RAB31, ATP8A2, PNPLA8, PGD, WDFY1, DMD, EMILIN2, TBC1D2, C18orf32, SMAD7, PSEN1, ANKHD1, FGR, MEF2A, SESTD1, ZNF804A, ERBIN, MAP4K3, CALN1, RXRA, TMEM33, UST, VTI1B, MYOF, AGFG1, ST3GAL6, ALOX5, DOCK5, TANC2, NSRP1, ZNF710, ATG7, PITPNA, ANKRD17, NAIP, TGFBR2, DYNC1I2, GALNTL6, GPR183, SH3BGRL3, SLC37A2, C5AR1, NAV2, TLN1, PLCB1, MAML2, XRN2, GAS2L3, BTBD7, COP1, B4GALT5, PNPLA6, CPEB2, HSPA1A, L3MBTL4, SCAF11, PALLD, EFHD2, NRP2, RASA1, KDM7A, OAZ1, MYL6, PHC2, NCOR1, CAMSAP2, GNB1, DOCK3, KYNU, SWAP70, CDYL, FLNA, ATP6V0E1, DLGAP2, HSPH1, ITGA5, SLC8B1, SMIM14, NAV1, HIPK2, ARRDC4, KIFC3, FUCA1, BANK1, P2RX7, EGR2, HPSE2, ARL8A, CXCL16, TEX2, ARHGEF40, MACROD2, LIPA, ST6GALNAC3, NPL, P2RX4, CEBPB, FCGR2A, RNF135, CD14, ANKH, DISP1
